Paper: PMC10761758
Gene lists read by software from the paper's tables and supplementary files (Rummagene). Names were converted to human gene symbols, whatever the organism studied; row order is not kept.

Column: jbc-26-525-s001.xls-jbc-26-525-s001-Supplementary_Table_1_Cutoff_values_and_probes_used_for_Kaplan_Meier_overall_survival_analyses
Caption: database Kaplan–Meier Plotter (www.kmplot.com) [15]. The cutoff values and probe numbers are listed in **Supplementary Table 1**  Supplementary Table 1Cutoff values and probes used for Kaplan–Meier overall survival analyses
Genes (14): DAAM1, DAAM2, DIAPH1, DIAPH2, DIAPH3, FHDC1, FHOD1, FHOD3, FMN1, FMN2, FMNL1, FMNL2, FMNL3, INF2
